Paper: PMC6375598
Gene lists read by software from the paper's tables and supplementary files (Rummagene). Names were converted to human gene symbols, whatever the organism studied; row order is not kept.

Column: pone.0212089.s008.docx-0-Gene
Caption: control. All expression levels, standard errors, 95% confidence intervals and p-values are described in **S1 Table**  Data analysis of mRNA expression of Alzheimer’s disease-related genes using the standalone software REST 2009 with efficiency correction.All expression levels, standard errors, 95% confidence index intervals and p-values are described.(DOCX)  Click here for additional data file
Genes (6): PSEN1 APOE PSEN2 ADAM10 APP LRP1
